Gene lists read by software from the paper's tables and supplementary files (Rummagene). Names were converted to human gene symbols, whatever the organism studied; row order is not kept.

Genes (5): IL22, ROS1, ARG2, IL10, VSIR
Column: fimmu-15-1466669.nxml-Table_4-Mechanism

Paper: PMC11518727
